Paper: PMC12146336
Source: Rummagene, which extracts columns of genes from supplementary tables. Genes are given as human symbols even where the study used another organism, and not in the table's order.

Column: Data_Sheet_1.pdf-0-Ensemble_ID; Data_Sheet_1.pdf-0-Gene_Symbol
Genes (34): AIM2 ANKRD22 APOL1 BATF2 C1QB C1QC CD274 CETP CIMAP1B ETV7 FAM20A FCGR1A GBP1 GBP2 GBP5 GBP6 GPR84 KCNJ15 KLHDC8B KREMEN1 LHFPL2 LOC124904411 PDCD1LG2 PSTPIP2 S100A8 S100A9 SCARF1 SECTM1 SEPTIN4 SERPING1 SMARCD3 SMTNL1 TGM2 VPS9D1

Column: Data_Sheet_1.pdf-1-ENSG00000198216
Genes (35): ADM APOL4 BMX C1QA C2 CALHM6 CD177 CDCP1 CEACAM1 CNGB1 DUSP13B DYSF EPSTI1 FBXO6 FLVCR2 GRB10 HP IFITM3 IGF2BP3 MMP8 MMP9 NECTIN2 P2RY14 RAB20 S100A12 SCO2 SDC3 SLC26A8 SOCS1 SOCS3 TCN2 TMEM158 TMT1B VAMP5 ZDHHC19

Column: Data_Sheet_1.pdf-1-CAC-1E
Genes (34): ADM APOL4 BMX C1QA C2 CALHM6 CD177 CDCP1 CEACAM1 CNGB1 DYSF EPSTI1 FBXO6 FLVCR2 GRB10 HP IFITM3 IGF2BP3 MMP8 MMP9 NECTIN2 P2RY14 RAB20 S100A12 SCO2 SDC3 SLC26A8 SOCS1 SOCS3 TCN2 TMEM158 TMT1B VAMP5 ZDHHC19

Column: Data_Sheet_1.pdf-2-ENSG00000138772; Data_Sheet_1.pdf-2-ANXA3
Genes (38): ALAS2 AZU1 BCAM BPI CAMP CEACAM8 CRISP3 DHRS9 ELANE FGF13 GADD45G GALNT14 HBD HBM IFIT3 ITGA2B ITGA7 LCN2 LTF MCEMP1 MPO MYL9 NRG1 NRN1 OPLAH PGLYRP1 PRTN3 RAB3IL1 RTP4 SAMD14 SDC1 SELENBP1 SLC4A1 SPATC1 TCN1 TMEM92 TRIM6 VNN1

Column: Data_Sheet_1.pdf-3-ENSG00000250138; Data_Sheet_1.pdf-3-LOC728488
Genes (39): ABCA13 ADAMTS2 ARG1 ATP2C2 CA1 CAPN13 CDHR3 CEACAM6 CHIT1 COL17A1 CTSG DEFA3 DEFA4 E2F8 ERG FCGBP FFAR3 HTRA1 HTRA3 IFI27 INHBA IQGAP3 KCNMA1 MAOB OLFM4 OLR1 PCOLCE2 PLAU PLXNB3 PRRT4 RETN RNASE1 RNASE3 RSAD2 SEMA6B SERINC2 SERPINB10 SPDYC TARM1

Column: Data_Sheet_1.pdf-4-ENSG00000153064
Genes (35): ABCB4 AHNAK2 AK5 AKAP6 CCR9 CFAP298-TCP10L CNTNAP2 COL19A1 EBF1 FBLN2 FCRLA GCNT4 GZMK KCNG1 KCNH8 KLHL32 LARGE1 MACROD2 MS4A1 NELL2 NOG NT5E NXPH4 OSBPL10 PAX5 PTPN13 PTPRK PZP SFRP5 SLC16A10 ST8SIA1 SYT17 WNT16 ZNF681 ZNF860

Column: Data_Sheet_1.pdf-4-BANK1
Genes (34): ABCB4 AHNAK2 AK5 AKAP6 CCR9 COL19A1 EBF1 FBLN2 FCRLA GCNT4 GZMK KCNG1 KCNH8 KLHL32 LARGE1 MACROD2 MS4A1 NELL2 NOG NT5E NXPH4 OSBPL10 PAX5 PTPN13 PTPRK PZP SFRP5 SLC16A10 ST8SIA1 SYT17 TCP10L WNT16 ZNF681 ZNF860

Column: Data_Sheet_1.pdf-5-ENSG00000153253; Data_Sheet_1.pdf-5-SCN3A
Genes (25): AXL B3GALT2 CACNB4 CCR6 CLEC4F COL4A3 DBH DNASE1L3 FAM177B HRK KLRC1 LRRN3 MICU3 NETO1 NRCAM PCDH9 PPP1R17 RHOXF1 SEZ6L SLC4A10 TSPEAR XCL1 ZDHHC11B ZNF667 ZNF727

Column: Data_Sheet_1.pdf-6-LINC01781
Genes (7): CCL4L2 CROCC2 ENTPD2 KRT5 LPL LYPD2 S100B

Column: Data_Sheet_1.pdf-7-Unnamed_0
Genes (13): AIM2 ANKRD22 BATF2 C1QB DYSF FAM20A GBP5 GPR84 KLHDC8B MMP9 SCARF1 SIGLEC5 TMEM150B

Column: Data_Sheet_1.pdf-7-Gene_Symbol
Genes (13): ADM C1QC KCNJ15 KREMEN1 PDCD1LG2 S100A12 S100A8 S100A9 SECTM1 SMARCD3 TGM2 TMT1B TRPV4

Column: Data_Sheet_1.pdf-8-ENSG00000108387; Data_Sheet_1.pdf-8-SEPTIN4
Genes (36): ALAS2 ANXA3 BMX C1QA C2 CA4 CALHM6 CCRL2 CD274 CEACAM1 DSC2 ETV7 FCGR1A FGF13 GALNT14 GBP1 GBP6 GRB10 HP IL27 ITGA2B LOC124904411 MCEMP1 MMP8 MYL9 OPLAH PRTN3 RAB20 SCO2 SERPING1 SLC1A3 SLC26A8 SLC4A1 SMTNL1 TCN2 ZDHHC19

Column: Data_Sheet_1.pdf-9-ENSG00000229644
Genes (33): AHSP ALPL APOL4 BCAM CA1 CAMP CD177 CDCP1 CEACAM8 CNGB1 DHRS9 DUSP13B EPSTI1 GADD45G HBD LCN2 LTF MMP19 NRG1 OSBP2 P2RY14 PGLYRP1 PPARG RAB3IL1 RTP4 SELENBP1 SIGLEC11 SPATC1 TARM1 TMEM158 TNFAIP6 TRIM6 VNN1

Column: Data_Sheet_1.pdf-9-NAMPTP1
Genes (32): AHSP ALPL APOL4 BCAM CA1 CAMP CD177 CDCP1 CEACAM8 CNGB1 DHRS9 EPSTI1 GADD45G HBD LCN2 LTF MMP19 NRG1 OSBP2 P2RY14 PGLYRP1 PPARG RAB3IL1 RTP4 SELENBP1 SIGLEC11 SPATC1 TARM1 TMEM158 TNFAIP6 TRIM6 VNN1

Column: Data_Sheet_1.pdf-10-ENSG00000231233; Data_Sheet_1.pdf-10-CFAP58-DT
Genes (41): ADAMTS2 AK4 ANKRD34B AQP10 ARG1 AZU1 BPI CASP5 CEACAM6 CRISP3 DEFA3 DEFA4 DRC1 DZIP1L ELANE EPB42 ERG HBM IFIT3 IFITM3 INSC ITGA7 LIPH MAOB MPO NECTIN2 NRN1 OLR1 PLAU PLXNB3 SAMD14 SDC1 SERPINB10 SH3PXD2B SHROOM4 SLC22A16 TCN1 TMEM176A TMEM176B TMEM92 VSIG4

Column: Data_Sheet_1.pdf-11-ENSG00000065618; Data_Sheet_1.pdf-11-COL17A1
Genes (34): ABCA13 AOC1 AP3B2 BANK1 C4BPA CDHR3 CNN1 CTSG DDX3Y EIF1AY FCGBP FCRLA FFAR3 G0S2 HTRA3 IFI27 IFIT1B INHBA KDM5D MS4A1 NELL2 NXPH4 OLFM4 OSBPL10 PCOLCE2 PRRT4 RETN RNASE1 RPS4Y1 RSAD2 SEMA6B SLC2A14 TNFRSF13C UTY

Column: Data_Sheet_1.pdf-12-ENSG00000196092; Data_Sheet_1.pdf-12-PAX5
Genes (24): ADAM23 AHNAK2 AKAP6 COL19A1 COL4A3 DBH DNASE1L3 EBF1 FAM177B FCRL2 GDF7 GSTA4 GZMK KCNH8 KNDC1 MACROD2 PZP SEZ6L ST8SIA1 SYT17 VPREB3 WNT16 WNT7A ZNF860

Column: Data_Sheet_1.pdf-13-ENSG00000101883
Genes (23): AXL BTNL9 CACNB4 CCR6 CLEC4F CNTNAP2 CORO2B CROCC2 DSC1 ENHO HRK HTR6 KRT5 LPL LYPD2 MICU3 NTN4 PCDH9 PPP1R17 RASSF6 SFTPD SLC4A10 ZDHHC11B

Column: Data_Sheet_1.pdf-13-RHOXF1
Genes (22): AXL BTNL9 CACNB4 CCR6 CLEC4F CORO2B CROCC2 DSC1 ENHO HRK HTR6 KRT5 LPL LYPD2 MICU3 NTN4 PCDH9 PPP1R17 RASSF6 SFTPD SLC4A10 ZDHHC11B

Column: Data_Sheet_1.pdf-14-Ensemble_ID; Data_Sheet_1.pdf-14-Gene_Symbol
Genes (30): AIM2 ANKRD22 BEND7 BMX CACNA1E CEACAM1 CLEC5A CRISP3 DOCK1 F5 FAM20A FCGR1A FLVCR2 GPR84 H2BC6 HP KREMEN1 LHFPL2 LOC124904411 MMP8 MMP9 MUC1 MYOF PADI4 PRTN3 S100A12 SLC1A3 SLC26A8 TMEM144 VCAN

Column: Data_Sheet_1.pdf-15-ENSG00000282988; Data_Sheet_1.pdf-15-Novel_transcript
Genes (36): ABCA13 ANXA3 BPI C1QC C2 CAMP CD177 CD274 CEACAM6 CEACAM8 COL17A1 ERG FGF13 GALNT14 GBP1 GBP5 GBP6 GPER1 H4C4 LCN2 LTF MCEMP1 MGAM2 MMP19 MPO OLR1 RAB13 SDC1 SEPTIN4 SERPINB10 SPATC1 SUCNR1 TCN1 TMT1B VNN1 ZDHHC19

Column: Data_Sheet_1.pdf-16-ENSG00000134247; Data_Sheet_1.pdf-16-PTGFRN
Genes (26): APOA2 APOL4 AZU1 BATF2 C1QA C1QB CDCP1 CNGB1 DEFA4 ELANE ELAPOR1 ESRP2 ETV7 GZMM H2AC13 ITGA7 KDM5D MYO10 NRN1 OLFM4 ORM1 PCOLCE2 PDCD1LG2 PGLYRP1 SH3PXD2B TNNT1

Column: Data_Sheet_1.pdf-17-Novel_transcript
Genes (20): ADGRB2 AKAP5 CFAP97D2 CNTNAP2 DBNDD1 DNASE1L3 DUSP2 GPR25 LCNL1 LILRA4 NOG NTN5 PDZK1IP1 PLVAP PNMA3 PZP SCART1 SFRP5 SLC12A3 TMEM238

Column: Data_Sheet_1.pdf-18-ENSG00000168350; Data_Sheet_1.pdf-18-DEGS2
Genes (8): COLGALT2 CUX2 DBH EPHA2 FBLN2 LYPD2 NTN4 WNT16

Column: Data_Sheet_1.pdf-21-Ensemble_ID
Genes (35): AIM2 ANKRD22 ANXA3 APOL4 BATF2 BMX C1QA C1QB C1QC C2 CACNA1E CD177 CD274 CDCP1 CEACAM1 CNGB1 ETV7 FAM20A FCGR1A GBP1 GBP5 GBP6 GPR84 HP KREMEN1 LOC124904411 LTF MMP8 MMP9 PDCD1LG2 S100A12 SEPTIN4 SLC26A8 TMT1B ZDHHC19

Column: Data_Sheet_1.pdf-21-Gene_Symbol
Genes (34): AIM2 ANKRD22 ANXA3 APOL4 BATF2 BMX C1QA C1QB C1QC C2 CD177 CD274 CDCP1 CEACAM1 CNGB1 ETV7 FAM20A FCGR1A GBP1 GBP5 GBP6 GPR84 HP KREMEN1 LOC124904411 LTF MMP8 MMP9 PDCD1LG2 S100A12 SEPTIN4 SLC26A8 TMT1B ZDHHC19

Column: Data_Sheet_1.pdf-22-ENSG00000183019
Genes (33): ABCA13 AZU1 BPI CAMP CEACAM6 CEACAM8 CNTNAP2 COL17A1 CRISP3 DBH DEFA4 DNASE1L3 ELANE ERG FGF13 GALNT14 ITGA7 LCN2 LYPD2 MPO NRN1 OLFM4 OLR1 PCOLCE2 PGLYRP1 PRTN3 PZP SDC1 SERPINB10 SPATC1 TCN1 VNN1 WNT16

Column: Data_Sheet_1.pdf-22-MCEMP1
Genes (32): ABCA13 AZU1 BPI CAMP CEACAM6 CEACAM8 COL17A1 CRISP3 DBH DEFA4 DNASE1L3 ELANE ERG FGF13 GALNT14 ITGA7 LCN2 LYPD2 MPO NRN1 OLFM4 OLR1 PCOLCE2 PGLYRP1 PRTN3 PZP SDC1 SERPINB10 SPATC1 TCN1 VNN1 WNT16

Column: Data_Sheet_1.pdf-23-Ensemble_ID; Data_Sheet_1.pdf-23-Gene_Symbol
Genes (29): ADGRG3 APOBEC3A BASP1 BCL3 CCDC17 CEACAM3 CLEC7A CXCR1 DNASE1L2 FCGR3B FFAR2 FPR1 FPR2 HCAR2 HSPA6 IFITM2 IFITM3 ITGA2B KCNJ15 LRG1 MPIG6B MYL9 NAMPT RAB4B REM2 SCN1B SLC22A1 SPARC TMA7B

Column: Data_Sheet_1.pdf-24-ENSG00000279861; Data_Sheet_1.pdf-24-Novel_transcript
Genes (26): ACSL1 ADM CLDN9 CLU CMTM2 CORO6 DCST2 DNM1 DOK6 FSTL1 GP9 HBA1 IFIT2 IL1R2 IL1RN IRF7 KRT23 MAP1LC3A NTNG2 OASL PF4 PLIN4 PLIN5 PPBP TNFAIP6 TREML1

Column: Data_Sheet_1.pdf-25-ENSG00000182310; Data_Sheet_1.pdf-25-SPACA6
Genes (33): AKAP6 C14orf132 CCDC141 CLEC4F DDX3Y DOCK1 DSC1 EIF1AY EML5 EMP1 FCGBP FN1 FZD6 GLIS3 IQSEC3 ISM1 KDM5D KLHL34 LOC102723996 LPL NELL2 NRCAM PTGFRN REG4 RPS4Y1 SORCS3 STK33 SYDE2 TSPYL5 USP9Y UTY ZFY ZNF229

Column: Data_Sheet_1.pdf-26-Unnamed_0; Data_Sheet_1.pdf-26-symbol
Genes (41): ADD1 ANAPC5 ARHGDIB ARHGEF6 ARPC2 B2M BSDC1 C6orf89 CDC42SE1 CDK13 CELF2 CSDE1 CYTH1 DBNL EFCAB14 EIF4G2 EWSR1 FNBP1 GBF1 HDAC1 HLA-B HNRNPC HNRNPK HNRNPU HP1BP3 IKZF1 ITGAL LSM14A NONO PABPC1 PIP4K2A PPP2R5C PRKCB SLC25A3 SRPRA TGOLN2 TMBIM6 TXNIP UBE2Q1 VPS26C YY1

Column: Data_Sheet_1.pdf-27-ENSG00000187742; Data_Sheet_1.pdf-27-SECISBP2
Genes (43): ACIN1 ACTB ADPGK ARFGAP2 ATG13 BRD2 CD53 CHTOP CIAO1 DAZAP2 DDX5 DGKZ DLST FAM120A GNB1 GRK2 HARS1 HDAC3 HLA-A HNRNPA2B1 HNRNPD INPP4A IST1 MBD1 MSN NCBP3 NCKAP1L PCBP2 PDCD6IP PI4KB PSMD6 RALGAPB RASSF5 RER1 RETREG2 SEC61A1 SMG7 STK4 TMED4 UBE2Z WAC WASF2 WIPF1

Column: Data_Sheet_1.pdf-28-ENSG00000168066; Data_Sheet_1.pdf-28-SF1
Genes (44): AGO1 AKNA AMZ2 ARHGAP30 ARHGEF2 ATP5F1B CFL1 CTBP1 DDX17 DHX9 DIAPH1 EIF4EBP2 ENTPD4 FUS GHITM GPBP1L1 GSTK1 HADHB IK INPP5D LCP1 LDB1 LIMD2 MARK3 PPP6R3 PTP4A2 RBM39 SAFB2 SARAF SASH3 SEPTIN2 SH2B3 SMARCD2 SNX1 STIM1 TGFBR2 TMEM131L TRIP12 TTC17 UBAP2L USP7 VPS39 YWHAB ZNF207

Column: Data_Sheet_1.pdf-29-ENSG00000076928; Data_Sheet_1.pdf-29-ARHGEF1
Genes (42): ACTG1 ATF6B BIN2 CALM1 CCNI CD44 CNOT1 CORO1A CSK DCAF5 DDX42 DIDO1 GLYR1 HNRNPUL1 KCNAB2 KMT2E MARS1 NAP1L4 NDUFA10 NPLOC4 OTUD5 PAFAH1B1 PHF8 PLEKHA2 PTPRC RBL2 RHOA STK10 SUN2 TBC1D20 TCF25 TPM3 TSPAN14 UBE2G2 USF2 VIM WDR1 WNK1 XPO7 YME1L1 YWHAZ ZDHHC5

Column: Data_Sheet_1.pdf-30-ENSG00000136709; Data_Sheet_1.pdf-30-WDR33
Genes (44): ABI1 ADD3 AKT2 ANKRD11 ANKRD44 AP2A2 ARF6 ARIH2 ATXN2L CDV3 COPA CTDSP1 CTSS E2F4 EHMT1 FOXJ3 GAK GPR107 HLA-E ILRUN JAK1 KHDRBS1 LARP4B MACROH2A1 PRDM2 PSME3IP1 PTPRA RAC2 SDF4 SF3B1 SMAD2 SNRNP200 SP1 SPG11 SRSF4 SURF4 TACC1 THRAP3 TIAL1 TMEM131 UBE2I USP19 VEZF1 VPS26B

Column: Data_Sheet_1.pdf-31-ENSG00000083799; Data_Sheet_1.pdf-31-CYLD
Genes (43): ACAP1 ACTR1A ANAPC16 AP2M1 ARID1A ATF7IP BAG6 BLTP2 CAP1 CCDC69 CD74 CDC37 CDK12 COTL1 CSNK2A1 DAZAP1 DELE1 DOCK8 EIF4E2 GDI1 GRB2 IL10RA ILF3 KLF13 LONP2 MCL1 MTA2 NECAP2 PAPOLA POGZ PRMT2 PRPF38A PSMD13 RBM17 RPN1 SEPTIN9 SMARCD1 SYNRG TINF2 UBE2D3 WDR82 WIPI2 XRCC5

Column: Data_Sheet_1.pdf-32-ENSG00000101193; Data_Sheet_1.pdf-32-GID8
Genes (44): ACTR2 AFTPH AK2 ANXA7 AP2B1 ARF1 ARHGEF18 ATP2A3 AUP1 CAPZB CELF1 CYFIP2 EEF2 FAM120AOS FDFT1 FLI1 GLG1 HERPUD2 HLA-C IKBKB IRAK4 ITSN2 KDM2A LEMD2 MAPRE2 MARCHF6 MARF1 MBTPS1 MGAT1 NEK9 PPP2R1A PPP4R3A PPP6R1 PRRC2A PSAP PTBP1 SMARCA2 SRRM1 ST3GAL1 STAT6 STK38 TMBIM1 TRPC4AP TUBGCP3

Column: Data_Sheet_1.pdf-33-ENSG00000115091; Data_Sheet_1.pdf-33-ACTR3
Genes (43): ANKRD17 ARHGAP45 CD37 CDC42SE2 CGGBP1 CHFR COPS5 DCTN2 DDX23 DEF6 FYN GALNT10 GNAI2 HNRNPR IL16 KDM3B LAMP1 MED15 MLLT6 NRBP1 OXA1L PRPF8 RALY RCSD1 RNF114 SEPTIN6 SETD5 SF3A1 SFSWAP SH3KBP1 SIPA1 SLTM SRRM2 SYMPK TBC1D22A TGFB1 TMEM248 TMSB4X UBTF USP48 XRN2 ZNF592 ZNF655

Column: Data_Sheet_1.pdf-34-ENSG00000186298; Data_Sheet_1.pdf-34-PPP1CC
Genes (14): CERK CTCF GGA3 GNAS KLF2 MAU2 NFYC PARP8 PLEKHB2 SMARCC2 TAOK2 TMC6 TPP1 VCP

Column: Data_Sheet_1.pdf-107-Ensemble_ID; Data_Sheet_1.pdf-107-symbol
Genes (21): AK5 BATF2 CALHM6 CIMAP1B CNTNAP2 DEFA3 FAM20A FBLN2 FCGBP GBP6 KLHDC8B LARGE1 MMP8 MS4A1 PTPRK SERINC2 SLC16A10 SLC4A10 SMARCD3 TSPEAR VAMP5

Column: Data_Sheet_1.pdf-108-ENSG00000138772; Data_Sheet_1.pdf-108-ANXA3
Genes (34): ALAS2 BCAM C1QB CCR6 CDCP1 CDHR3 CHIT1 COL4A3 EBF1 FAM177B FCRLA GRB10 HP HRK KLRC1 LHFPL2 NECTIN2 NELL2 NRN1 PLXNB3 PRRT4 PRTN3 PSTPIP2 RNASE3 RSAD2 SCARF1 SELENBP1 SEZ6L TARM1 TGM2 TMEM158 VPS9D1 ZDHHC11B ZNF727

Column: Data_Sheet_1.pdf-109-ENSG00000213557; Data_Sheet_1.pdf-109-RPL31P43
Genes (28): AKAP6 AZU1 CCR9 CD177 CD274 CETP ELANE FFAR3 GZMK HBD HBM IFITM3 KCNH8 KRT5 LOC124904411 LRRN3 LYPD2 MACROD2 NRG1 PGLYRP1 PLAU RHOXF1 S100A8 SCO2 SDC1 SEMA6B SERPINB10 ZDHHC19

Column: Data_Sheet_1.pdf-114-Gene_stable_ID
Genes (36): A2M ACVR1B CD36 CD38 CD9 CNTFR CRLF2 CSF1 CSF2 CSF2RA CSF2RB DNTT FAS GRB2 HMOX1 IFNAR1 IFNGR2 IL10RB IL12RB1 IL15RA IL17RA IL1B IL2RA IL2RG IL3RA IL9R IRF1 LTB LTBR MAP3K8 PTPN1 PTPN2 REG1A TNFRSF12A TNFRSF1B TNFRSF21

Column: Data_Sheet_1.pdf-114-Gene_name
Genes (38): A2M ACVR1B CD36 CD38 CD9 CNTFR CRLF2 CSF1 CSF2 CSF2RA CSF2RB DNTT FAS GRB2 HMOX1 IFNAR1 IFNGR2 IL10RB IL12RB1 IL15RA IL17RA IL1B IL2RA IL2RG IL3RA IL9R IRF1 IRF9 LTB LTBR MAP3K8 PTPN1 PTPN2 REG1A TNF TNFRSF12A TNFRSF1B TNFRSF21

Column: Data_Sheet_1.pdf-115-Unnamed_0
Genes (22): ACVRL1 BAK1 CCL7 CCR1 CD44 CXCL10 EBI3 IFNGR1 IL17RB IL1R1 IL1R2 IL4R IL6ST IL7 LEPR PF4 PIK3R5 SOCS1 STAT1 STAT2 TGFB1 TYK2

Column: Data_Sheet_1.pdf-115-CXCL9
Genes (22): CBL CD14 CXCL1 CXCL11 CXCL13 CXCL3 IL13RA1 IL18R1 IL6 INHBE ITGA4 ITGB3 MYD88 OSMR PDGFC PIM1 PTPN11 SOCS3 STAM2 STAT3 TLR2 TNFRSF1A

Column: Data_Sheet_1.pdf-117-Gene_stable_ID
Genes (10): ARL4A EPSTI1 GPR18 LATS2 MX1 MX2 NCOA3 NOD1 OGFR PTPN2

Column: Data_Sheet_1.pdf-117-Gene_name
Genes (17): ARL4A C1R EPSTI1 GPR18 IRF9 LATS2 MX1 MX2 NCOA3 NOD1 OGFR PNP PSME1 PSME2 PTPN2 RNF31 RTP4

Column: Data_Sheet_1.pdf-118-ENSG00000159110
Genes (10): BTG1 EIF4E3 GZMA ITGB7 JAK2 MT2A NUP93 PSMA3 PTPN1 ZNFX1

Column: Data_Sheet_1.pdf-118-Unnamed_2
Genes (10): B2M BANK1 CMKLR1 GCH1 IFI27 IRF7 PARP12 PNPT1 SAMHD1 ST8SIA4

Column: Data_Sheet_1.pdf-119-ENSG00000274233; Data_Sheet_1.pdf-119-CCL5
Genes (20): APOL6 ARID5B BATF2 BPGM CD38 CD40 CSF2RB HELZ2 IFI35 IFIT1 IFIT2 IFIT3 IL15 LCP2 PARP14 PSMB2 RBCK1 SECTM1 TNFSF10 ZBP1

Column: Data_Sheet_1.pdf-120-ENSG00000106588
Genes (7): CMTR1 FGL2 HLA-DMA NAMPT PTPN6 RAPGEF6 XCL1

Column: Data_Sheet_1.pdf-120-Unnamed_2
Genes (10): CASP7 FAS HIF1A HLA-G ICAM1 IFI30 IL15RA IRF1 PELI1 RIPK1

Column: Data_Sheet_1.pdf-121-ENSG00000137628
Genes (13): CXCL10 CXCL11 CXCL9 ISOC1 PFKP PLA2G4A SELP SERPING1 SLC25A28 SRI TRIM25 UBE2L6 USP18

Column: Data_Sheet_1.pdf-121-DDX60
Genes (20): CFB CXCL10 CXCL11 CXCL9 HLA-A HLA-B HLA-DQA1 HLA-DRB1 ISOC1 PFKP PLA2G4A PSMB9 SELP SERPING1 SLC25A28 SRI TRIM25 TRIM26 UBE2L6 USP18

Column: Data_Sheet_1.pdf-122-ENSG00000100385
Genes (10): HERC6 IRF2 MARCHF1 MTHFD2 OAS3 PLSCR1 PML TDRD7 TOR1B WARS1

Column: Data_Sheet_1.pdf-122-Unnamed_2
Genes (10): BST2 CD274 CD74 IFITM3 LAP3 NFKBIA OAS2 SOCS1 TAPBP TRIM14

Column: Data_Sheet_1.pdf-123-ENSG00000196954; Data_Sheet_1.pdf-123-CASP4
Genes (20): AUTS2 CASP3 CCL2 CCL7 CIITA DHX58 EIF2AK2 IL6 IRF5 LGALS3BP MVP NFKB1 NLRC5 NMI PIM1 RSAD2 SAMD9L TNFAIP6 TRAFD1 UPP1

Column: Data_Sheet_1.pdf-124-ENSG00000205220
Genes (10): C1S CD69 IFI44L IRF8 ISG15 LYSMD2 RIGI SOCS3 SOD2 STAT2

Column: Data_Sheet_1.pdf-124-Unnamed_2
Genes (10): CMPK2 GBP4 IFITM2 IL4R IRF4 ISG20 P2RY14 PTGS2 TMT1B TNFAIP2

Column: Data_Sheet_1.pdf-125-ENSG00000137965; Data_Sheet_1.pdf-125-IFI44
Genes (20): CASP1 CASP8 CD86 FCGR1A FPR1 IDO1 IFIH1 IL10RA IL18BP KLRK1 OASL RIPK2 RNF213 SP110 SPPL2A SSPN ST3GAL5 TNFAIP3 VAMP5 VAMP8

Column: Data_Sheet_1.pdf-126-ENSG00000115415
Genes (7): ADAR CDKN1A CFH IL7 STAT4 VCAM1 XAF1

Column: Data_Sheet_1.pdf-126-Unnamed_2
Genes (7): GBP6 MYD88 PDE4B SLAMF7 STAT3 TRIM21 TXNIP

Column: Data_Sheet_1.pdf-127-Gene_stable_ID
Genes (16): B4GALT5 BMP2 BTG3 ETS2 GPR183 IFNGR2 IRS2 KLF6 LIF NINJ1 OLR1 PMEPA1 SDC4 SIK1 TGIF1 TSC22D1

Column: Data_Sheet_1.pdf-127-Gene_name
Genes (18): B4GALT5 BMP2 BTG3 ETS2 GPR183 IFNGR2 IRS2 KLF6 LIF NINJ1 OLR1 PMEPA1 SDC4 SIK1 SLC2A6 SQSTM1 TGIF1 TSC22D1

Column: Data_Sheet_1.pdf-128-Unnamed_0
Genes (8): DUSP5 GFPT2 IL7R KLF4 PLAU SERPINB8 SERPINE1 TRAF1

Column: Data_Sheet_1.pdf-128-ICOSLG
Genes (10): BTG1 CSF2 CXCL6 FJX1 GCH1 MAP3K8 PDLIM5 RCAN1 SERPINB2 TNFAIP8

Column: Data_Sheet_1.pdf-129-ENSG00000274233; Data_Sheet_1.pdf-129-CCL5
Genes (20): ABCA1 ACKR3 CD80 DRAM1 EGR2 EHD1 IFIT2 IL1B MAFF MARCKS PLAUR PLPP3 PTGER4 SAT1 SNN SPHK1 SPSB1 TANK TNFSF9 TRIP10

Column: Data_Sheet_1.pdf-130-Unnamed_0
Genes (9): CLCF1 CSF1 EGR1 ICAM1 IRF1 JAG1 KLF9 PFKFB3 PTX3

Column: Data_Sheet_1.pdf-130-FOSL1
Genes (10): BHLHE40 CCL20 CCNL1 CEBPB F3 IL15RA INHBA NAMPT NFKB2 TAP1

Column: Data_Sheet_1.pdf-131-ENSG00000119508
Genes (19): CXCL1 CXCL10 CXCL11 CXCL2 CXCL3 DENND5A DUSP1 EFNA1 F2RL1 JUNB KDM6B LAMB3 NFKBIA NR4A1 PLK2 RHOB STAT5A TUBB2A ZC3H12A

Column: Data_Sheet_1.pdf-131-NR4A3
Genes (20): CXCL1 CXCL10 CXCL11 CXCL2 CXCL3 DENND5A DUSP1 EFNA1 F2RL1 IER3 JUNB KDM6B LAMB3 NFKBIA NR4A1 PLK2 RHOB STAT5A TUBB2A ZC3H12A

Column: Data_Sheet_1.pdf-132-Unnamed_0
Genes (10): CCRL2 EGR3 FOS IL23A IL6 NFKB1 PTPRE SLC16A6 TNFAIP2 TNFAIP6

Column: Data_Sheet_1.pdf-132-IL12B
Genes (10): AREG CCL2 CCN1 EIF1 GEM IL6ST RIGI SOCS3 TNC TNIP2

Column: Data_Sheet_1.pdf-133-ENSG00000140379; Data_Sheet_1.pdf-133-BCL2A1
Genes (20): ATP2B1 B4GALT1 CCND1 CD44 CD69 CFLAR HBEGF ID2 MCL1 MXD1 NFAT5 NFIL3 PANX1 PTGS2 RNF19B SGK1 SOD2 TLR2 TNIP1 VEGFA

Column: Data_Sheet_1.pdf-134-Unnamed_0
Genes (10): CD83 FOSB FOSL2 FUT4 IFIH1 KYNU PHLDA1 RELA SLC2A3 TNFAIP3

Column: Data_Sheet_1.pdf-134-KLF10
Genes (10): BCL3 CEBPD EDN1 IER5 IL1A LITAF PPP1R15A RELB RIPK2 SMAD3

Column: Data_Sheet_1.pdf-135-ENSG00000162924; Data_Sheet_1.pdf-135-REL
Genes (20): BCL6 BIRC2 BIRC3 CDKN1A DUSP4 GADD45B IER2 KLF2 LDLR MAP2K3 MSC MYC NFE2L2 NFKBIE NR4A2 PER1 PLEK PNRC1 ZBTB10 ZFP36

Column: Data_Sheet_1.pdf-136-Unnamed_0; Data_Sheet_1.pdf-136-NSG0000017333
Genes (7): ATF3 DNAJB4 DUSP2 GADD45A HES1 JUN PDE4B

Column: Data_Sheet_1.pdf-136-TRIB1
Genes (6): BTG2 G0S2 IL18 TIPARP TNFRSF9 YRDC

Column: Data_Sheet_1.pdf-137-Gene_stable_ID
Genes (9): ELF1 EPSTI1 LPAR6 MX1 NCOA7 OGFR PNPT1 PROCR TENT5A

Column: Data_Sheet_1.pdf-137-Gene_name
Genes (17): B2M ELF1 EPSTI1 IFI27 IRF7 IRF9 LPAR6 MX1 NCOA7 OGFR PNPT1 PROCR PSME1 PSME2 RNF31 RTP4 TENT5A

Column: Data_Sheet_1.pdf-138-ENSG00000100567
Genes (8): CSF1 DDX60 HELZ2 IFI30 IFI35 IFIT3 IRF1 PARP14

Column: Data_Sheet_1.pdf-138-Unnamed_2
Genes (10): BATF2 CMTR1 GMPR IFIT2 IL15 LY6E NUB1 PARP12 SELL TAP1

Column: Data_Sheet_1.pdf-139-ENSG00000243958
Genes (9): BST2 CXCL11 IFITM3 IRF2 PLSCR1 TMEM140 TRIM14 UBE2L6 USP18

Column: Data_Sheet_1.pdf-139-Unnamed_2
Genes (10): CD74 CXCL10 HERC6 HLA-C IFITM1 SLC25A28 TDRD7 TRIM25 TRIM26 WARS1

Column: Data_Sheet_1.pdf-140-ENSG00000002549
Genes (9): C1S CCRL2 CMPK2 CNP EIF2AK2 LGALS3BP NMI SAMD9 STAT2

Column: Data_Sheet_1.pdf-140-Unnamed_2
Genes (10): DHX58 GBP2 IFITM2 IL4R ISG20 OAS1 RSAD2 SAMD9L TRAFD1 TRIM5

Column: Data_Sheet_1.pdf-141-ENSG00000162654
Genes (9): CASP1 CD47 IFIH1 ISG15 MOV10 RIPK2 SP110 TRIM21 UBA7

Column: Data_Sheet_1.pdf-141-Unnamed_2
Genes (10): ADAR CASP8 IFI44 IFI44L IL7 LAMP3 MVB12A OASL PARP9 TXNIP

Column: Data_Sheet_1.pdf-142-Gene_stable_ID
Genes (14): ADRM1 AHR BDKRB1 GPR183 ICOSLG IFNAR1 IFNGR2 ITGB8 KLF6 LIF NDP OLR1 OSM SLC7A1

Column: Data_Sheet_1.pdf-142-Gene_name
Genes (17): ADRM1 AHR BDKRB1 GPR183 ICOSLG IFNAR1 IFNGR2 IRF7 ITGB8 KLF6 LIF NDP OLR1 OSM RTP4 SLC7A1 TPBG

Column: Data_Sheet_1.pdf-143-ENSG00000102265
Genes (9): CCL22 CXCL6 GCH1 GNA15 IL1B PTGER4 SERPINE1 SLC31A2 TACR1

Column: Data_Sheet_1.pdf-143-TIMP1
Genes (17): CCL17 CCL22 CMKLR1 CX3CL1 CXCL6 GCH1 GNA15 IL15 IL1B IL7R PLAUR PROK2 PTGER4 SERPINE1 SLC31A2 TACR1 TACR3

Column: Data_Sheet_1.pdf-143-Unnamed_2
Genes (10): CCL17 CCL5 CMKLR1 CX3CL1 IL15 IL7R PLAUR PROK2 SCARF1 TACR3

Column: Data_Sheet_1.pdf-144-ENSG00000101017
Genes (9): CALCRL CD70 MMP14 SEMA4D SPHK1 TNFRSF1B TNFSF10 TNFSF9 VIP

Column: Data_Sheet_1.pdf-144-CD40
Genes (19): ABCA1 ADM C5AR1 CALCRL CD70 CHST2 CLEC5A LCP2 MMP14 P2RX7 PTAFR RNF144B SEMA4D SPHK1 TNFRSF1B TNFSF10 TNFSF15 TNFSF9 VIP

Column: Data_Sheet_1.pdf-144-Unnamed_2
Genes (10): ABCA1 ADM C5AR1 CHST2 CLEC5A LCP2 P2RX7 PTAFR RNF144B TNFSF15

Column: Data_Sheet_1.pdf-145-ENSG00000100644
Genes (8): CSF1 CYBB F3 GPC3 GPR132 ICAM4 IL15RA INHBA

Column: Data_Sheet_1.pdf-145-HIF1A
Genes (18): AXL CSF1 CYBB F3 GABBR1 GPC3 GPR132 ICAM1 ICAM4 IL15RA INHBA IRAK2 KCNJ2 LPAR1 LTA NAMPT ROS1 SLC31A1

Column: Data_Sheet_1.pdf-145-Unnamed_2
Genes (10): AXL ICAM1 IRAK2 KCNJ2 LPAR1 LTA LY6E NAMPT ROS1 SLC31A1

Column: Data_Sheet_1.pdf-146-ENSG00000171596
Genes (8): ACVR1B CXCL11 CXCL9 IRF1 NPFFR2 SELL SGMS2 SRI

Column: Data_Sheet_1.pdf-146-NMUR1
Genes (19): ACVR1B ACVR2A ATP2C1 CCL20 CCL24 CXCL10 CXCL11 CXCL9 IL2RB IRF1 MEP1A NPFFR2 RGS1 RHOG SELE SELL SGMS2 SRI TAPBP

Column: Data_Sheet_1.pdf-146-Unnamed_2
Genes (10): ACVR2A ATP2C1 CCL20 CCL24 CXCL10 IL2RB MEP1A RGS1 RHOG SELE

Column: Data_Sheet_1.pdf-147-ENSG00000115594
Genes (9): ABI1 CD14 EREG HPN IFITM1 IL6 MSR1 PCDH7 PSEN1

Column: Data_Sheet_1.pdf-147-IL1R1
Genes (19): ABI1 BST2 CD14 CXCL8 EREG HPN IFITM1 IL12B IL6 LYN MSR1 NFKB1 NFKBIA P2RY2 PCDH7 PIK3R5 PSEN1 PTPRE TLR3

Column: Data_Sheet_1.pdf-147-Unnamed_2
Genes (10): BST2 CXCL8 IL12B LYN NFKB1 NFKBIA P2RY2 PIK3R5 PTPRE TLR3

Column: Data_Sheet_1.pdf-148-ENSG00000185245
Genes (9): ATP2A2 CCL7 CCRL2 IL18R1 ITGB3 MEFV PTGER2 SCN1B TNFAIP6

Column: Data_Sheet_1.pdf-148-GP1BA
Genes (19): ATP2A2 CCL2 CCL7 CCRL2 CXCR6 EIF2AK2 HAS2 HBEGF IL18R1 IL4R ITGB3 MEFV NMI PTGER2 SCN1B SLC11A2 SLC28A2 SLC4A4 TNFAIP6

Column: Data_Sheet_1.pdf-148-Unnamed_2
Genes (10): CCL2 CXCR6 EIF2AK2 HAS2 HBEGF IL4R NMI SLC11A2 SLC28A2 SLC4A4

Column: Data_Sheet_1.pdf-149-ENSG00000059728
Genes (9): ADORA2B ATP2B1 EBI3 IL18RAP KCNMB2 MET OSMR PDPN TLR2

Column: Data_Sheet_1.pdf-149-MXD1
Genes (19): ADORA2B APLNR ATP2B1 C3AR1 CD69 DCBLD2 EBI3 FPR1 HRH1 IL10RA IL18RAP KCNMB2 MET NOD2 OSMR PDPN RASGRP1 RELA TLR2

Column: Data_Sheet_1.pdf-149-Unnamed_2
Genes (10): APLNR C3AR1 CD69 DCBLD2 FPR1 HRH1 IL10RA NOD2 RASGRP1 RELA

Column: Data_Sheet_1.pdf-150-ENSG00000073008
Genes (9): ADGRE1 AQP9 CSF3 EDN1 IL1A LDLR PTGIR SELENOS STAB1

Column: Data_Sheet_1.pdf-150-PVR
Genes (19): ADGRE1 AQP9 CDKN1A CSF3 EDN1 FFAR2 IL1A ITGA5 LAMP3 LDLR P2RX4 PTGIR RAF1 RIPK2 SELENOS SLC1A2 SLC7A2 STAB1 TLR1

Column: Data_Sheet_1.pdf-150-Unnamed_2
Genes (10): CDKN1A FFAR2 ITGA5 LAMP3 P2RX4 RAF1 RIPK2 SLC1A2 SLC7A2 TLR1

Column: Data_Sheet_1.pdf-151-ENSG00000082556
Genes (9): CCR7 CD55 CD82 GNAI3 IL10 IL18 KCNA3 MARCO PDE4B

Column: Data_Sheet_1.pdf-151-OPRK1
Genes (19): BEST1 BTG2 CCR7 CD55 CD82 CSF3R EMP3 FZD5 GNAI3 IL10 IL18 KCNA3 KIF1B LCK MARCO MYC PDE4B RGS16 TNFRSF9

Column: Data_Sheet_1.pdf-151-Unnamed_2
Genes (10): BEST1 BTG2 CSF3R EMP3 FZD5 KIF1B LCK MYC RGS16 TNFRSF9

Column: Data_Sheet_1.pdf-153-Gene_stable_ID
Genes (35): AKAP10 ANG APOBEC3F APOBEC3G CBLB CD36 COL4A2 DGKH DOCK9 DUSP5 F10 F7 F8 GNAI2 GNGT2 GZMA GZMK JAK2 L3MBTL4 LGMN ME1 MMP8 OLR1 PCLO PDGFB PRSS36 SERPINB2 SERPINE1 SH2B3 STX4 TIMP1 TMPRSS6 USP14 USP15 XPNPEP1

Column: Data_Sheet_1.pdf-153-Gene_name
Genes (42): AKAP10 ANG APOBEC3F APOBEC3G C1R CBLB CD36 COL4A2 CTSB DGKH DOCK9 DUSP5 F10 F7 F8 GNAI2 GNGT2 GZMA GZMK IRF7 JAK2 L3MBTL4 LGMN ME1 MMP8 MSRB1 OLR1 PCLO PDGFB PRSS36 SERPINA1 SERPINB2 SERPINE1 SH2B3 SRC STX4 TIMP1 TMPRSS6 USP14 USP15 USP16 XPNPEP1

Column: Data_Sheet_1.pdf-154-Unnamed_0
Genes (20): BRPF3 CALM3 CD40LG CPM CTSL CTSV DGKG F3 FDX1 GNB2 GNB4 HSPA1A HSPA5 KLK1 LRP1 LTA4H PHEX PLAUR PREP ZEB1

Column: Data_Sheet_1.pdf-154-NSG0000027423
Genes (22): BRPF3 CALM3 CD40LG CPM CTSL CTSO CTSV DGKG F3 FDX1 GNB2 GNB4 HSPA1A HSPA5 KLK1 LRP1 LTA4H PHEX PLAUR PREP PSMB9 ZEB1

Column: Data_Sheet_1.pdf-155-ENSG00000231543
Genes (42): APOA4 APOC1 C9 CA2 CALM1 CASP3 CASP4 CASP5 CDA CDH13 CTSC CTSD CXCL1 DOCK4 DPP4 FCER1G FCN1 FN1 GATA3 GCA GMFB GNG2 GP1BA GP9 IL6 IRF2 LAMP2 LAP3 LYN PDP1 PIK3CG PIK3R5 PLA2G4A PLA2G7 PLSCR1 PRCP PSEN1 RHOG RNF4 SERPING1 SPOCK2 WAS

Column: Data_Sheet_1.pdf-155-C2
Genes (44): ADAM9 APOA4 APOC1 C9 CA2 CALM1 CASP3 CASP4 CASP5 CDA CDH13 CFB CTSC CTSD CXCL1 DOCK4 DPP4 FCER1G FCN1 FN1 GATA3 GCA GMFB GNG2 GP1BA GP9 IL6 IRF2 LAMP2 LAP3 LYN PDP1 PIK3CG PIK3R5 PLA2G4A PLA2G7 PLSCR1 PRCP PSEN1 RHOG RNF4 SERPING1 SPOCK2 WAS

Column: Data_Sheet_1.pdf-156-ENSG00000138592
Genes (21): C3 CD59 CDK5R1 CTSH DOCK10 DUSP6 FYN KIF2A KYNU LTF MMP13 PIK3CA PLAT PLG PPP2CB PRDM4 PRKCD RASGRP1 RCE1 SCG3 ZFPM2

Column: Data_Sheet_1.pdf-157-ENSG00000164308; Data_Sheet_1.pdf-157-ERAP2
Genes (24): ACTN2 C1QA C1QC C4BPB CASP9 CD46 CD55 CFH CP CR1 CR2 CSRP1 F2 F5 GNAI3 GPD2 LCK PCSK9 PLEK RABIF RBSN S100A12 S100A13 S100A9

Column: Data_Sheet_1.pdf-158-SYMBOL
Genes (14): ANKRD22 APOL1 BATF2 ETV7 FCGR1A GBP1 GBP2 GBP4 GBP5 SCARF1 SERPING1 STAT1 TAPBP TRAFD1

Column: Data_Sheet_1.pdf-159-Ensemble_ID; Data_Sheet_1.pdf-159-symbol
Genes (39): ADM BATF2 CASP1 CETP CIMAP1B CTSA DHRS9 DUSP3 EPSTI1 FBXO6 FCER1G FCGR1A GADD45B GBP1 GBP2 GBP5 HK3 ICAM1 IFITM1 IFITM3 KREMEN1 LHFPL2 LILRB4 OSCAR PSTPIP2 S100A9 SCARF1 SECTM1 SERPING1 SLC49A3 SMARCD3 SORT1 SQOR TLR5 TNFSF13 TYMP UBE2L6 VPS9D1 ZNF438

Column: Data_Sheet_1.pdf-160-ENSG00000106683; Data_Sheet_1.pdf-160-LIMK1
Genes (43): ADAP2 ANKRD22 APOL1 APOL6 ASPHD2 CACNA1E CARD16 CD274 CD300C DYSF FFAR2 FLVCR2 GRINA GRN GYG1 H2BC12 HCAR3 IFI35 IL1B KCNJ15 LILRA5 LIMK2 LMNB1 LRG1 MAPK14 MSRB2 NLRC4 PARP9 PLSCR1 PSME2 RAB20 SIRPD SLC26A8 SLC46A2 SMCO4 SOCS3 STAC3 STAT1 TAP1 TMEM150B TNFSF10 TRIM22 VAMP5

Column: Data_Sheet_1.pdf-161-ENSG00000183087; Data_Sheet_1.pdf-161-GAS6
Genes (41): ACSL1 AIM2 AK4 ASGR2 C1QB C2 CASP5 CEACAM1 CLEC4E CLU CRISPLD2 DNAH17 ETV7 FCGR3B FZD5 GADD45G GBP4 GBP6 GK H2BC21 HCAR2 IFIT3 IL15RA IL18RAP IL27 IRF7 LAP3 LOC124904411 MARCO PFKFB3 RTP4 S100A12 SAMD9L SDC3 SIGLEC16 SMTNL1 ST3GAL4 TIFA TMEM140 TRPV4 WARS1

Column: Data_Sheet_1.pdf-162-ENSG00000284194; Data_Sheet_1.pdf-162-SCO2
Genes (40): ALPL ANXA3 ATF3 C1QA C3AR1 CA4 CALHM6 CCRL2 DHRS12 EXOC3L1 FAM20A FFAR3 FRMD3 GALNT14 GASK1B GPR84 GRAMD1B GRIN3A IFI6 IGF2BP3 INSYN2B ITGA2B MCEMP1 MMP19 MT2A MYBPC3 MYOF OPLAH OSM P2RY14 PDCD1LG2 S100A8 SEPTIN4 SIPA1L2 SLC1A3 TCN2 TIMM10 UNC5A XAF1 ZMYND15

Column: Data_Sheet_1.pdf-163-ENSG00000123610; Data_Sheet_1.pdf-163-TNFAIP6
Genes (37): ALDH1A2 APOL4 BMAL2 BMX C1QC CCDC149 CDCP1 DOCK1 DRC8 E2F1 ELOVL3 IFI44 IFIT2 ITGA7 LYPD5 MMP14 MMP9 MPO MS4A4A MUC1 MYL9 NAIP OAS1 OLFML2B PGLYRP1 PLIN4 RAB13 RMI2 RSAD2 RUFY4 SELP SHROOM1 SLAMF8 SUCNR1 TMEM121B TREML1 VNN1

Column: Data_Sheet_1.pdf-164-ENSG00000203814; Data_Sheet_1.pdf-164-H2BC18
Genes (32): AANAT AQP10 BPI CAPN13 CLEC4D CLEC5A CMPK2 COL17A1 EGF H2BC5 H4C4 HOXA9 HP IFI44L ISG15 MGAM2 MSR1 NRG1 OASL OR2B6 PF4V1 PROS1 SLC22A16 SLPI SOCS1 SPARC TARM1 TDRD9 TMT1B TRIM6 WASF1 ZDHHC19

Column: Data_Sheet_1.pdf-165-ENSG00000111331; Data_Sheet_1.pdf-165-OAS3
Genes (39): ABLIM3 ALAS2 AZU1 C4BPA CAMP CAVIN3 CDHR5 CEACAM6 CMTM5 CXCL10 DUSP13B ELANE FGF13 G0S2 H2BC8 HERC5 IFIT1 ITGB3 KCNMA1 LCN2 LTF LY6E MPIG6B NRN1 PCYT1B PLXNB3 PRTN3 PTGR1 RNF208 SDC1 SERINC2 SHROOM4 SIGLEC11 SLC6A12 SPATC1 TGM2 TMEM158 TNNT1 VSIG4

Column: Data_Sheet_1.pdf-166-ENSG00000167100
Genes (35): AMOT AP3B2 BANK1 CAMK2N1 CD177 CEACAM8 CEP126 CMBL COBLL1 COL4A3 COL4A4 CRISP3 CTSG DEFA4 EBF1 EPHA4 ERFE FAM3B GPER1 GSTM5 MMP8 MYO10 OLFM4 OSBPL10 P2RY10 PARD6B PHLDB2 PLEKHG1 RAP1GAP RNASE1 SGIP1 SIGLEC1 SIGLEC6 TMEM176B TMEM92

Column: Data_Sheet_1.pdf-166-SAMD14
Genes (36): AMOT AP3B2 BANK1 CAMK2N1 CD177 CEACAM8 CEP126 CMBL COBLL1 COL4A3 COL4A4 CRISP3 CTSG DEFA4 EBF1 EPHA4 ERFE FAM3B GPER1 GSTM5 LOC102723407 MMP8 MYO10 OLFM4 OSBPL10 P2RY10 PARD6B PHLDB2 PLEKHG1 RAP1GAP RNASE1 SGIP1 SIGLEC1 SIGLEC6 TMEM176B TMEM92

Column: Data_Sheet_1.pdf-167-ENSG00000196172; Data_Sheet_1.pdf-167-ZNF681
Genes (41): AFF3 BEND4 CACNB4 CBR3 COCH CXCR5 EML6 FCGBP FCRL2 FCRLA GCNT4 GDF7 GOLGA6L9 GPR183 HLF HPCAL4 HS3ST1 IKZF2 ISM1 KIT KLRK1 KPNA5 LARGE1 LARGE2 MAP9 MS4A1 MYBL1 PAX5 PCDH9 PTPRK RORA SHISA8 SLC4A7 SPIB SYNPO TNFRSF13C TRIM2 TSPAN13 WNT7A ZDHHC11B ZNF483

Column: Data_Sheet_1.pdf-168-ENSG00000235532; Data_Sheet_1.pdf-168-LINC00402
Genes (36): ABCB4 B3GALT2 BLK BTNL9 C12orf42 CD79A CENPK CNTNAP2 COL19A1 CORO2B DKK3 DSP ENTPD2 FBLN2 FCRL1 GPR25 GRAMD1C HOOK1 HRK KCNH8 MACROD2 MAP7 NEFL NIBAN3 NRCAM PHF24 PLAG1 PLVAP PZP SCN3A SFRP5 SLC16A10 SMIM10L2A TPPP VPREB3 ZNF365

Column: Data_Sheet_1.pdf-169-ENSG00000175894; Data_Sheet_1.pdf-169-TSPEAR
Genes (7): ALOX15 CNTNAP3 FGFR2 GOLGA8B HTR6 SLC38A11 SPP1

Column: Data_Sheet_1.pdf-170-Ensemple_ID; Data_Sheet_1.pdf-170-Gene_Symbol
Genes (31): AKAP6 ALAS2 BCAM CCR6 CCR9 CDHR3 CNTNAP2 COL4A3 EBF1 FAM177B HBD HBM HRK KCNH8 KRT5 LARGE1 LYPD2 MACROD2 NRN1 PLXNB3 PTPRK RHOXF1 SDC1 SELENBP1 SEZ6L SLC16A10 SLC4A10 TARM1 TSPEAR ZDHHC11B ZNF727

Column: Data_Sheet_1.pdf-171-ENSG00000211806; Data_Sheet_1.pdf-171-TRAV25
Genes (40): AK5 AZU1 BATF2 C1QB CALHM6 CD177 CD274 CDCP1 CETP CHIT1 DEFA3 ELANE FAM20A FBLN2 FCGBP FCRLA FFAR3 GBP6 GZMK HP KLRC1 LOC124904411 LRRN3 MMP8 MS4A1 NECTIN2 NELL2 NRG1 PLAU PRRT4 PRTN3 RNASE3 RSAD2 SCO2 SEMA6B SERINC2 SERPINB10 TGM2 TMEM158 ZDHHC19

Column: Data_Sheet_1.pdf-172-ENSG00000145685; Data_Sheet_1.pdf-172-LHFPL2
Genes (12): ANXA3 CIMAP1B GRB10 IFITM3 KLHDC8B PGLYRP1 PSTPIP2 S100A8 SCARF1 SMARCD3 VAMP5 VPS9D1
